Paper: PMC12780842
Source: Rummagene, which extracts columns of genes from supplementary tables. Genes are given as human symbols even where the study used another organism, and not in the table's order.

Column: ijbsv22p0519s1.pdf-0-Unnamed_0; ijbsv22p0519s1.pdf-1-Unnamed_0
Genes (5): JAK2 JAK3 STAT2 STAT5A TYK2
